Paper: PMC7875540
Source: Rummagene, which extracts columns of genes from supplementary tables. Genes are given as human symbols even where the study used another organism, and not in the table's order.

Column: abd3359.nxml--A_Pathway-based_deconvolution_of_unique_DEGs_uncovered_in_regional_transcriptomics_of_the_interstitium
Caption: VSMC, endothelial, or immune cell types; and (iii) localized to the interstitium on immunohistochemistry (**Table 1**)  Pathway-based deconvolution of interstitial genes and expression changes in disease.REF, reference samples; DN, diabetic nephropathy; FIB, fibroblast; END, endothelial cell; VSMC, vascular smooth muscle cell or pericyte; IMM, immune cellGeneCOL1A1COL6A2CELA3ATAS2R38KISS1F2LBPLPANCF2SIGLEC1CD3DGZMBKLRC4-KLRK1TPSB2CADM3B: Interstitial gene expression changes in diabetic nephropathyMYH11RPGRFAR2LUMZFPM2-AS1CPECCDC3PTRFJAM2ZFPM2
Genes (24): CADM3 CAVIN1 CCDC3 CD3D CELA3A COL1A1 COL6A2 CPE F2 FAR2 GZMB JAM2 KISS1 KLRC4-KLRK1 LBP LPA LUM MYH11 NCF2 RPGR SIGLEC1 TAS2R38 TPSB2 ZFPM2
